Gene lists read by software from the paper's tables and supplementary files (Rummagene). Names were converted to human gene symbols, whatever the organism studied; row order is not kept.

Genes (74): NLK, BUB1, NME2, DAPK1, MPP2, TAF1L, DGKZ, MAP3K8, DYRK1A, CDKL2, PRPSAP1, MARK3, PIP4K2A, PIKFYVE, DAPK3, NEK4, DUSP2, MYLK, PPP2CB, MAST3, PSKH1, DUSP1, PIK3R2, CRIM1, SBK1, MAPK11, EPHB1, DGKQ, MAPKAPK3, PIP4K2B, NME3, PNCK, EPHA4, PIP4K2C, MAP4K5, COASY, DUSP5, PIP5KL1, PLK4, MPP1, MARK4, CHEK1, TLK1, AVPR1A, NEK6, CSF1R, PIM2, CNKSR1, PKIB, PCK2, RPS6KA3, PRKAA2, CLK3, PTPRJ, PRKDC, TTK, PKN2, CKM, STK38, CDC42BPA, PRKAG1, PPP2CA, MAP3K9, MAP4K1, CSNK2B, CAMKK1, DMPK, NEK9, PGK1, PRKCZ, PIM1, MAPKAPK5, MAPK8IP3, CKS2
Column: pone.0031270.s009.xls-Table-Gene_Symbol
Caption: screened by siRNA-mediated silencing, depletion of 77 genes increased HIF-1α-eGFP accumulation above 2 fold (**Table S1**)  RNAi-based screening identified negative regulators of TNFα-mediated accumulation of HIF-1α. Fold change values indicate increase in HIF-1α accumulation under TNFα treatment in cells transfected with corresponding siRNA relative to NTC1 control siRNA.(XLS)  Click here for additional data file

Genes (7): TRPM7, ADCK2, RIOK2, PRKAR2B, TRIB2, TRIO, PPIB
Column: pone.0031270.s010.xls-Sheet1-Gene_Symbol
Caption: plate separately. All treatments were tested in biological triplicates. Additional information is presented in **Table S2**  Additional information on Solaris RT-qPCR assay. (XLS)  Click here for additional data file

Paper: PMC3280275
